Paper: PMC7047363
Source: Rummagene, which extracts columns of genes from supplementary tables. Genes are given as human symbols even where the study used another organism, and not in the table's order.

Column: 12916_2020_Article_1503.nxml--Gene
Caption: was documented by high gene expression levels of the pro-inflammatory cytokines, Tnf, Il1b, Ifng, Il**2**  Pro-and anti-inflammatory cytokine gene expression by in situ RT-PCR in the islet immune cell infiltrateTNFIL1BIFNGIL2IL4IL10IL6IL17A
Genes (8): IFNG IL10 IL17A IL1B IL2 IL4 IL6 TNF
